Paper: PMC8261504 (part 168 of 183)
Source: Rummagene, which extracts columns of genes from supplementary tables. Genes are given as human symbols even where the study used another organism, and not in the table's order.

Column: ADVS-8-2101458-s006.xlsx-S_Table_8_1_TCGA-Unnamed_570
Caption: Supporting Table 8.1  Click here for additional data file
Genes (105): AEBP1, APP, ARFGEF2, ARHGEF3, ARID4A, BID, C19orf67, CD44, CERS3, CHAF1B, CIAPIN1, CIDEB, CISD1, CTNNAL1, CXCL5, DDX39B, DENND4B, DNA2, DNAJC1, DONSON, EGR3, ELMOD2, ENO2, FANCI, FCGR2B, FHDC1, FOXC1, GDNF, GLIPR1, GPR137B, HGS, HMGB2, HTRA1, IER3, KCNMA1, KCNMB1, KRT15, KRT86, LAMTOR1, LHPP, LRRC42, MACF1, MAK16, MAP3K7CL, MEAK7, MEF2C, MMP10, MMP2, MOB3B, MSR1, MTNR1A, NASP, NME1, NPNT, NSD1, NUDT15, NUP58, OR51E2, OTP, PACS1, PDE1A, PDPN, PITPNB, PLCB1, PLEKHB1, POLDIP2, PPOX, PPP1CA, PPP2R5D, PSMA3, PTPRE, PTPRM, RAB12, RASA3, RBMX2, RCN2, RIMS2, RNASEH2B, RNF11, SAXO6, SCD, SCN1B, SECISBP2L, SERHL2, SF3B5, SLAIN1, SLC34A1, SLC49A4, SLITRK3, SNRNP48, SNRPF, SNX21, SPATA18, STX3, TASOR, THSD1, TMEM168, TRAF2, TRAK1, TSC2, UHRF1, UTP14C, WDR46, ZFP30, ZNF264

Column: ADVS-8-2101458-s006.xlsx-S_Table_8_1_TCGA-Unnamed_571
Caption: Supporting Table 8.1  Click here for additional data file
Genes (106): ADAM20, ADCY9, AIDA, ARHGAP27, ATP6V1C2, BLZF1, BNC1, C6orf62, CA4, CCNE2, CD19, CDC7, CDCA4, CDKN2B, CEBPB, CLK1, CMPK1, COMMD5, COPA, COX17, CS, CXorf58, CYB5A, DCTN6, DFFB, DYNLT3, ECH1, EIF2S2, F11R, FBP1, FRMD4B, FRMD5, FSCN1, GABPB2, GH1, GNA13, GRHL1, GRN, GSN, HBQ1, HDAC1, HEBP1, HLA-DQA1, HOXA5, HPCAL1, HTRA3, IFT122, INPP5J, LAMC2, LETMD1, MAP3K9, MARVELD1, MTNR1B, NFKBIA, NHSL1, NKX6-3, NOC4L, NPY, NR5A1, NSG1, OLA1, OSR1, PCYT1A, PDAP1, PLIN5, POLR1E, PPARGC1B, PSMA4, RAB10, RAD1, RB1CC1, RBBP4, RGS10, RGS8, RNF150, RPL15, RPL26, RYR1, SCCPDH, SELENOI, SEMA3C, SGMS1, SLC22A2, STAC, TARBP1, TAX1BP1, TBL1X, TCIRG1, TEX10, THRAP3, TLCD4, TMEM154, TMEM50B, TMEM63B, TMX1, TNRC6B, TXNIP, UBE2W, VAMP3, VWA3B, VWA5A, XPC, XRCC5, ZBED1, ZDHHC11, ZSWIM6

Column: ADVS-8-2101458-s006.xlsx-S_Table_8_1_TCGA-Unnamed_572
Caption: Supporting Table 8.1  Click here for additional data file
Genes (109): ABCF2, ACYP2, ALOX15, ALOX15B, ARHGDIB, ARHGEF16, ARRB1, ATAT1, ATF1, BCL2L1, BRD8, BTG3, CASQ2, CDKN1A, CENPF, COPS5, CRIP1, CSF2, CTSB, CYLD, DCAF8, DDX3X, DEK, DHFR2, DMGDH, DNAJB2, DNAJC2, DTNA, EID2, EMC10, EMP1, EN2, ERO1A, ESF1, EYA2, FBXL16, FBXO31, GEM, GH2, GPAT4, GPD2, GPR137, GRB2, GRN, HDGFL2, HOXD11, HPF1, HTRA4, IDS, IFT43, INTS3, ITGB3BP, JARID2, KIF1B, KLK10, KYAT3, LARP4B, LRRN1, MDH2, METAP1, MIS18BP1, MMP10, MYDGF, NMB, NRIP1, ORC4, PAICS, PDE11A, PFDN4, PHTF2, PMM1, PPIF, PPP3CA, PRICKLE1, PRKAB2, PRMT2, PRR5L, PSMA5, PSRC1, PWP1, RAD21, RFFL, RO60, S100A10, SAMD8, SCD, SCG5, SKP2, SLC16A7, SLC25A21, SLC25A3, SLCO4A1, SPIDR, SRPK1, SRSF9, SWAP70, TCN1, TEX261, THRSP, TNNI2, TRAF6, TRIM34, TTF2, TUBA1A, TUBB, VPS26C, YAE1, ZC3H6, ZDHHC12

Column: ADVS-8-2101458-s006.xlsx-S_Table_8_1_TCGA-Unnamed_573
Caption: Supporting Table 8.1  Click here for additional data file
Genes (104): ABHD2, ARL6IP5, ASTN1, ATXN7L1, BCAT1, BORCS6, C22orf23, CAB39L, CASP9, CCNE2, CD47, CDK7, CEP15, CEP57, CFAP65, CLBA1, CNTN4, CTHRC1, DCDC2C, DCSTAMP, DPYSL3, E2F1, EIF5B, ERGIC1, GABARAPL2, GAD2, GAL, GALE, GOT1, GPR50, GTF2A2, HBEGF, HBZ, HMGA1, HYAL1, KLHL28, KPNB1, LIMK1, LMNB2, LPCAT2, MAFB, MAP2K6, MBLAC2, MEPE, MMP12, MPZL1, MYADM, MYL9, NDST1, NDUFB1, NMBR, NUP35, OSTC, PCOLCE, PEX19, PHB1, PMAIP1, POLR3F, PPIG, PRC1, PRKAR2B, PSMA6, PTGER2, RAB38, RAP2A, RBM39, RDH10, RGCC, RGPD4, ROCK1, RPE, RPS21, SAV1, SCARB2, SCNN1A, SEL1L, SEPHS2, SIPA1L2, SIVA1, SLC18A3, SP140L, STK3, SYNE2, TBK1, TCF3, TFCP2, TOMM34, TOP1, TPSD1, TPST1, TSPAN32, TTC8, UBA2, UBA5, UQCRHL, WBP4, WDR72, WTAP, XAB2, ZFAND6, ZMAT3, ZMPSTE24, ZNF22, ZNF638

Column: ADVS-8-2101458-s006.xlsx-S_Table_8_1_TCGA-Unnamed_574
Caption: Supporting Table 8.1  Click here for additional data file
Genes (105): AASDHPPT, ACVR2A, ADAMTS15, ADIPOR1, AHCY, AKTIP, APOO, ARF5, ATP6V1C1, BAZ2A, C11orf52, CADM1, CAPS2, CARD10, CBLN1, CBX4, CCL20, CDO1, CKAP2, CLDN12, CNRIP1, CRAMP1, CTU1, DDX27, DLD, DNAAF2, DPY30, EGR3, ERP29, EVI5L, FASN, FOXC1, FOXH1, FTSJ1, GARIN2, GMPPB, GTF2H2, H2AC18, HADHA, HCFC1, HYAL2, IFT52, KCNJ14, KDF1, KIAA1217, KIF14, KIZ, KLHL13, LARP6, LBP, LTBP2, LY9, MAB21L1, MCM3, ME3, MEGF6, MICAL2, MRPL37, MRPS9, NAIP, NFATC3, NIBAN1, NOL9, NPY, NSUN4, NUDT13, P2RY2, PAX3, PDE4C, PIGO, PPAT, PPME1, PPP2R5E, PRKACB, PRKCE, PRPS2, PRRG4, PSMA7, PTRH2, PXDN, RALBP1, RFC2, RIOK3, RNF145, RPS19BP1, RXFP3, SCMH1, SH3BGRL2, SNCA, SNRPB, SON, SPRING1, SPTAN1, SRR, TAF5L, TCF4, TNFRSF21, TPGS2, TYW1, USP10, USP47, ZBTB12, ZNF365, ZNF503, ZSCAN5A

Column: ADVS-8-2101458-s006.xlsx-S_Table_8_1_TCGA-Unnamed_575
Caption: Supporting Table 8.1  Click here for additional data file
Genes (106): ACVR1, ADD1, ADI1, AKR1B15, AMMECR1, AP4S1, ARMC9, ASNS, ATP5PB, BACE2, BIRC2, C1orf52, CBFB, CD164, CD59, CD74, CDYL, CHEK2, CHRND, CLCN6, DHRS11, DHX32, DRAM2, DST, EFHC1, EIF4G2, ENPP2, EVL, EYA4, FAM107A, FBXW8, FGFR1, FRMD4B, GBX2, GFRA1, GPR157, GRAMD2A, GSTA5, HCFC2, HES2, HFE, HIPK3, HMGB3, HSD17B12, HSP90AA1, HTR3A, HYAL3, IL20RA, JADE1, KAT2A, KIAA1671, KYNU, LSAMP, LTBP2, LYPLA2, MAGOHB, MAPRE2, MPST, MYO19, NEMP1, NLN, NMNAT3, NPY1R, NSF, OAS2, PAK6, PALB2, PCIF1, PCK1, PDE1A, PER1, PGRMC1, PHF11, PKMYT1, PLET1, PLIN2, PPM1E, PSMB1, PTGFR, RAB21, RAPGEF6, RHOA, RIN1, RTP4, SALL3, SET, SLC18B1, SNRNP40, SOS2, SRSF3, STRA6, TEDC2, TLX3, TOM1L1, TOMM22, TRIP10, TTC22, TUBB4B, TXNDC15, UTRN, VOPP1, WARS2, WDR54, ZBED8, ZIC4, ZNF322

Column: ADVS-8-2101458-s006.xlsx-S_Table_8_1_TCGA-Unnamed_576
Caption: Supporting Table 8.1  Click here for additional data file
Genes (107): AARS2, ABI1, ACER2, AIPL1, ANK3, ANKRD36, AOPEP, APC, ARFGAP3, ASXL2, ATG4A, BCL7C, BMP4, CAPN15, CARS1, CBR3, CBX1, CBX3, CCDC71L, CD302, CEMIP, CHAF1B, CIMIP2C, CLDN3, CLIP4, CRK, ENO2, EPB41L3, ESPN, FAH, FAM171A1, FFAR4, FGF7, FRMD4B, GABBR1, GABPB1, GLRX3, GMFB, GYPC, H2AC7, HCN4, HGF, HLA-C, HYAL4, IL2RG, KCNMA1, KDSR, LMNB2, LOXL4, MARCO, MEAF6, MIPEP, MRPS33, MTAP, MUC17, NGB, NME3, NOG, NPY2R, PADI4, PDE2A, PDK1, PHF19, PIGB, PITPNB, PPT1, PRPF38A, PRSS21, PSMB2, PTRH2, PUM3, PYGL, RAB1A, RALGAPA2, RAP2A, RLF, RPL32, RRBP1, SIGMAR1, SIRT1, SLC25A14, SLK, SNRPA, SNRPB, SOCS2, SPRR1B, SRPK1, STMN1, STXBP3, TEDC1, TGFBI, TMEM200B, TMEM50B, TOPBP1, TRADD, TREML2, TRIO, TRPA1, UBA2, UQCRB, VEGFB, WDR11, XPO4, YBX1, ZDHHC11, ZNF621, ZNFX1

Column: ADVS-8-2101458-s006.xlsx-S_Table_8_1_TCGA-Unnamed_577
Caption: Supporting Table 8.1  Click here for additional data file
Genes (105): ABCA8, AIFM3, ALDH5A1, AQP1, BMI1, CABP7, CBLN1, CBX4, CCL2, CCT2, CFL2, CHLSN, CHMP1A, CIP2A, CKMT2, CLDN9, CLIC4, CLIP1, CNPY2, CSNK2B, CYP2D6, CYTIP, DCAF11, DDX21, DLGAP2, EAF1, ECHDC1, EMG1, EPOR, EXT2, FAM13A, FAM227B, FDX1, FRAT2, FZD1, GCFC2, GCH1, GMFB, GOLGA6L9, GPANK1, GSR, HGFAC, HK2, ITIH1, IZUMO1R, KBTBD6, KIFAP3, LONP2, LRP10, LRP2, MAF, MSRB1, NAA30, NAA50, NPBWR1, NPY5R, NSMAF, OSER1, PAFAH1B2, PAFAH2, PAK3, PDE3A, PIP5K1C, PLEKHA1, PMPCB, PPM1E, PPP1R15A, PSMB3, PYCR1, RAB11FIP1, RABIF, RBM26, REV3L, RGS9BP, RPS15A, RPS19, RPUSD2, SCYL1, SDC3, SH2D4A, SH3YL1, SIRT1, SLC39A7, SMS, SPATS2L, SUB1, SUOX, SYNE2, TACC3, TAF9, THEMIS2, THRAP3, TRIL, TRIM59, TSC22D1, TSPO, TST, UBA3, UBR5, UBR7, USP16, WASL, YAF2, ZBTB6, ZFYVE9

Column: ADVS-8-2101458-s006.xlsx-S_Table_8_1_TCGA-Unnamed_578
Caption: Supporting Table 8.1  Click here for additional data file
Genes (107): ACOX3, ACTR1B, ADA, ADAMTS14, ADAMTS2, AK1, AKR1C3, AMBRA1, ARL6, ARTN, ASB7, BRCC3, C18orf54, C3orf70, CDK1, CDKL5, CENPI, CNOT9, CREB5, CWF19L2, DEGS1, DGCR2, DLGAP5, DNAJA2, DYNC2I2, EAF1, EHBP1L1, EPRS1, F2RL1, FASTKD3, FCGR2A, FGFR3, FOCAD, FRMD4B, FRMD6, FZD2, GHRH, GNAI1, HHIP, HIKESHI, HLA-DRA, HLA-DRB3, HMX2, HOXC6, IL15RA, INAVA, INHBA, INO80C, IP6K1, ITIH2, IVNS1ABP, KCNK15, KLF10, LOX, LYVE1, MAGOHB, MATN2, MRI1, MS4A6A, MYO1G, NEDD4, NFKBIA, NOL12, NRAS, OFD1, PACSIN2, PAPPA, PCDHB11, PDE3B, PDRG1, PIGB, PPOX, PPP1R10, PRDM12, PRIM2, PSMB4, PSMD12, PTGER4, PXDC1, RFWD3, RGS12, SAP18, SAV1, SCAMP3, SERPINH1, SERPINI2, SH3RF1, SKIC8, SLFN5, SPPL2A, SPTBN1, SRPK1, STAT1, STXBP1, TASOR, TEX2, TGIF2, THAP10, TNFRSF12A, TRAK1, TUBB6, UCP1, USP10, WASF2, ZNF260, ZNF35, ZSWIM3

Column: ADVS-8-2101458-s006.xlsx-S_Table_8_1_TCGA-Unnamed_579
Caption: Supporting Table 8.1  Click here for additional data file
Genes (106): ABT1, ALDH1A1, ALOX15, AP4M1, ARFIP2, ASCL1, ATP6V0A2, BANF1, C1orf21, CCL24, CD44, CHRDL1, CIAPIN1, COA6, CROT, CRYL1, CSE1L, CSTF2, CTR9, CUL4A, DDIT4, DEGS2, DIO3, DLAT, DMD, DNMT1, ELL2, EME1, EN1, EXOC5, FCER1G, FNDC3B, FUCA1, GLIPR1, GNG12, GPRC5A, HACD1, HMGA1, HOMER1, HOXC6, HRNR, HTRA2, IDH2, IL32, ITGB4, ITIH3, ITIH5, KAZN, LINGO1, LPCAT1, LYPLAL1, MAFF, MALL, MPHOSPH10, MXRA7, MYBBP1A, MYO19, NCCRP1, NDC80, NDUFB6, NOLC1, NTS, OXTR, PDE4B, PDE7A, PIAS2, PPP2R2D, PRIM2, PRPF40A, PSMB5, PTGER3, RBMS1, RDH16, RPL27A, RSAD2, SAFB, SAMSN1, SCGN, SF3B1, SLC22A4, SLC24A4, SLC29A1, SLC2A10, SLC66A3, SLC7A5, SLC7A6, SLCO5A1, SMARCD3, SNF8, SP2, SPIB, SSPN, STK24, SULT1C4, SYDE1, TGM2, THYN1, TMCO1, TMEM200A, TNFRSF21, TRAPPC5, UBA2, WFDC1, WNT16, YBX3, ZNF106

Column: ADVS-8-2101458-s006.xlsx-S_Table_8_1_TCGA-Unnamed_580
Caption: Supporting Table 8.1  Click here for additional data file
Genes (106): ABCD2, ACLY, ATL2, BCOR, BTN1A1, CALM1, CANX, CD5L, CENPC, CHMP4B, CLIP1, CREBL2, CRIP2, DCLK1, DCP2, DNAJB14, DPH5, DUOX1, DYM, E2F8, EIF2AK1, EMC3, FOSL1, FOXG1, FRAT1, GATAD2A, GGT1, GJB3, GPR37, GSS, H2AC12, HIVEP2, HPN, HPRT1, IDO1, IFNA1, IMMP2L, ING1, INPP4B, INSYN2A, ITIH4, ITSN2, KCNA5, KCNK6, KCNQ3, KIAA1671, KLB, LAMC1, LCOR, LSM1, MAP3K2, MAP3K9, MBOAT7, MCM3, MGAT4A, MIPEP, MKX, MRAP, MYBPH, MYD88, NAB2, NCOR2, NSF, NTSR1, NUDCD2, OLFM1, OSBPL10, PCLAF, PDE3A, PDE4C, PEX2, PIGU, POLR3K, PPA1, PPDPF, PPM1E, PPP3CA, PRDM2, PRIM2, PRPF40A, PRPS1, PSMB6, PTPA, RAMAC, RASGRP1, RNF11, RRAD, SEC14L5, SENP2, SLAMF8, SLC25A10, SLC29A2, SOCS4, ST7L, TAMALIN, TCF12, TFAP2E, TIAL1, TMBIM6, TNXB, TUBB6, USP11, USP47, VSIG2, ZMYND19, ZNF697

Column: ADVS-8-2101458-s006.xlsx-S_Table_8_1_TCGA-Unnamed_581
Caption: Supporting Table 8.1  Click here for additional data file
Genes (108): AK3, AKT2, ALG1, ANGEL2, ARPC3, ATP5MC1, BABAM2, BRD2, C9orf78, CASC3, CBX2, CCDC134, CCT6A, CEBPA, CELF2, CEP20, CEP55, CHEK2, CLASRP, CNEP1R1, COL4A1, COX6C, COX7A2L, DHX57, ELOVL3, ERCC6L, EWSR1, FAT1, FCGR3A, FGD4, FIRRM, FKBP1B, FOXN3, GALNT3, GAS2L3, GATB, GNAQ, GPCPD1, GTSE1, H2AC6, HAGH, HMGN4, HOXB5, IFNA10, IPO5, ITIH5, ITPRIP, KCMF1, KCND1, KDM5A, KIF19, KLHL27, LAMB3, LARS2, LAYN, LHFPL6, LMTK1, LRRC8C, LXN, LYPLA1, MAL2, MAZ, MFSD6, MGA, MKKS, NDC80, NMT1, NR2F2, OGFOD1, OPRD1, P2RY14, PDE4D, PLEK2, PLK3, PNISR, POLA1, POLR2J, PPIH, PPP1R3D, PRKD3, PRPSAP1, PRR7, PSMB7, PURB, RABEP1, RAC2, RBM3, RFC1, RIOK1, RND2, RPS25, SEC61G, SGPP2, SIX3, SLC13A5, SLC43A3, SLK, SMCHD1, SSBP2, SUB1, SUPT3H, THBS2, TMEM106B, TMEM150A, UGT8, XRCC3, ZBTB41, ZFYVE1

Column: ADVS-8-2101458-s006.xlsx-S_Table_8_1_TCGA-Unnamed_582
Caption: Supporting Table 8.1  Click here for additional data file
Genes (104): ABCE1, ALKBH1, APOO, ARL6IP4, B3GLCT, BBS10, C4orf46, CAMK2G, CAMK2N1, CCNY, CCT5, CDKN1B, CENPA, CFAP141, CFAP221, CHIC1, CIITA, CLASRP, DEPDC1, DIAPH1, DNAJC1, DUSP1, ECPAS, EED, EHD3, EPHA3, FGF7, FKBP14, FRMD1, GBE1, GNPAT, HEXIM2, HMOX1, IFNA13, IFT80, IMPA1, ITGA5, ITIH6, KANSL1, KCNH2, KIF3B, KLHL13, KREMEN2, LARP7, LHX5, LUZP1, MASP1, ME1, MS4A7, MSLN, MTA1, MUC20, MYB, N4BP2L2, NEFH, NFE2L3, NHP2, NIN, NONO, NOVA1, OPRK1, PDE4A, PDE7A, PI4K2A, PLAC1, PLEKHA5, PNRC2, PPP1R42, PRKAA1, PRR15, PSEN1, PSMB5, PSMB8, PTPN13, RASSF1, RBX1, RECQL, RPS6, RPS6KB1, S100A6, SCCPDH, SCNM1, SGMS1, SIK1, SLC5A6, SLC6A1, SMARCE1, SNRPB, SPIN2B, STON1, SUV39H2, SYNJ2, TAGAP, TMEM14A, TRAK1, TRIP4, TRMT10C, TTYH1, TYSND1, UBE2S, UFD1, UTP25, ZIK1, ZNFX1

Column: ADVS-8-2101458-s006.xlsx-S_Table_8_1_TCGA-Unnamed_583
Caption: Supporting Table 8.1  Click here for additional data file
Genes (101): ABTB2, ACSM3, AGK, ANKRD36B, ANXA4, ARHGEF7, ARID4B, ARRB1, AUP1, BAGE, BCL2L13, C11orf71, C2orf76, CAP1, CBX6, CCDC50, CCL5, CCNT2, CDC42EP4, CDK2, CEP128, CLDN10, CLGN, CLN5, CPNE1, CTH, CYB561D2, DCLRE1A, DHPS, DIO2, DMAC1, DNMT1, EBPL, EIF2AK1, FKBPL, FOXJ3, GAL3ST1, GBA1, GBP3, HMGCS2, HOXB2, IFNA14, IGFBP4, ING2, IQGAP2, ITM2A, ITPRIP, KAZALD1, KCNAB2, KCTD12, KIF20B, KLHL24, LIN9, MARVELD1, MCAM, MMEL1, MSLN, MTRFR, MXI1, MYO5C, NDUFAF7, NOD2, OGFRL1, OPRL1, OTULINL, PCGF3, PDE8A, PEX13, PRKCE, PRMT5, PSMB9, PSME3, PTN, PTP4A3, PTPRE, RALBP1, RIOK3, SLC30A7, SLC47A1, SLC6A20, SNRPD2, SPIN4, SRSF2, SSC4D, STAU2, STK3, TIMMDC1, TIPIN, TNFSF10, TRA2B, TRIM2, TSC22D2, TSG101, VRK1, WDR31, WNT5A, WSCD1, ZBED11, ZBTB24, ZBTB7A, ZNF101

Column: ADVS-8-2101458-s006.xlsx-S_Table_8_1_TCGA-Unnamed_584
Caption: Supporting Table 8.1  Click here for additional data file
Genes (102): ABHD14B, ACP3, ACTN4, ALX1, ANXA9, ARL6IP6, ATP6V0E1, BMS1, BORA, BUD23, C1D, CALM1, CALM2, CCDC77, CCKBR, CCNA1, CCR2, CDCP1, CDK5R2, CDKAL1, CECR2, CENPF, CEP170B, CHEK2, CHMP1B, CHP2, COL2A1, COPS7B, CSRP1, CYP11B1, CYP26C1, DAB1, DBT, DDX3X, DNTTIP1, E2F5, EID1, EMC7, EPAS1, ERRFI1, FIBCD1, FXYD1, GEMIN4, GMPPB, GPR15, HAT1, HILPDA, HNRNPR, HSH2D, ICMT, IFNA16, IMPACT, KIF18B, KNG1, LAMTOR3, MAN1A1, MANF, MARK3, MSH3, NCR3LG1, NDUFA5, NISCH, NSL1, NUDT21, OPRM1, ORC4, OS9, PAXIP1, PBX3, PDE1B, PDE2A, PHC2, PKM, PLS1, PLXNB3, PRSS8, PSAT1, PSMB10, RBKS, RBP7, RCN1, REEP1, RUFY3, S100A11, SCAF4, SDC1, SOAT2, SORT1, SP100, STON2, TRA2A, TTF2, UBE2D3, UBR7, USP27X, VAV1, WIF1, YARS1, YY1, ZBTB3, ZER1, ZNF329

Column: ADVS-8-2101458-s006.xlsx-S_Table_8_1_TCGA-Unnamed_585
Caption: Supporting Table 8.1  Click here for additional data file
Genes (104): AKAP13, AP3S1, APBA3, AQP8, ARFRP1, ARID2, C14orf132, CDK1, CHML, CNIH1, COL2A1, COMMD6, CPM, DDX3X, DIAPH3, DISP2, EFHC1, EHHADH, FAM162A, FOXN3, GAGE8, GCLC, GHR, GLRX5, GTSE1, HADHB, HAT1, HEXIM2, HNRNPF, HNRNPLL, HTRA2, IFNA17, INPP5A, IRX3, ISG20, KCTD12, KHK, KIF15, KY, LYRM9, MACROH2A1, MAFB, MAP3K5, MAP3K9, MMP1, MMP9, MRPL12, MRPS15, MTARC2, MZT1, NAA10, NAGS, NDC80, NECTIN4, NOP14, NPY1R, OR1D2, OSBPL3, PDPK1, PHAF1, PIGF, PLAAT4, PLEKHA1, PPP1R21, PREPL, PSEN2, PXDN, QSER1, RAB11A, RABGGTB, RASSF8, RFX5, RNF2, RPRML, RPS27A, S1PR1, SETMAR, SGK2, SH3PXD2A, SIGLEC15, SIRPA, SNAPC3, SORL1, SQSTM1, SSBP2, SSR4, SSTR2, STS, SUZ12, SYNE1, THRSP, THY1, TJP2, TMED10, TMED5, TMEM177, TNFRSF19, TPK1, TRAF1, TUBB, UTP4, VASN, WDR75, XAF1

Column: ADVS-8-2101458-s006.xlsx-S_Table_8_1_TCGA-Unnamed_586
Caption: Supporting Table 8.1  Click here for additional data file
Genes (102): ATRNL1, BAIAP3, BAP1, CACNG1, CAPRIN1, CARD8, CASP8, CCDC93, CCL17, CCL7, CCNA2, CENPL, CENPU, COL1A2, COX16, DCXR, DSE, DTNA, EEF1E1, EIF3E, ERCC6L, EVA1A, FAM3C, FBXO34, FECH, FNTA, FOXE3, FUCA1, GDPD1, GEMIN6, GNG12, GPR68, HAGH, HELZ2, HIVEP2, HTR2C, IFNA2, IL4R, IRX1, ITPKA, KIF11, LAD1, MAB21L4, MALL, MED1, MITD1, MKI67, MSH3, MTX1, MYO1B, NABP1, NBPF4, NDUFA3, NDUFS1, NPFFR2, NR0B2, NTRK3, NUBP1, NUP93, OR1F1, P3H1, PCDH11Y, PDC, PDYN, PJA2, POLN, PRPF40A, PSMC1, PTGER4, RALGPS2, RFC4, RPA3, RPS23, RSL24D1, S100A8, SCRN3, SERBP1, SERPINB3, SKA2, SLC16A4, SLC30A3, SLC35D2, SLC71A2, SMNDC1, SNRPA, STOML2, STX18, SYNCRIP, TBK1, TCOF1, TM6SF2, TMBIM1, TMC4, TRIM8, TXNDC9, UCP2, USP30, ZBTB35, ZBTB8A, ZCCHC14, ZNF512B, ZSWIM8

Column: ADVS-8-2101458-s006.xlsx-S_Table_8_1_TCGA-Unnamed_587
Caption: Supporting Table 8.1  Click here for additional data file
Genes (102): ABCC4, ACSF2, ALCAM, ALX3, APOBR, ARF3, ARHGEF6, ARHGEF7, ARIH2, BCL7B, BDH2, BICC1, BORCS7, C1QTNF7, CATSPERB, CCDC107, CCL20, CD164, CD164L2, CD9, CDC7, CENPE, CHUK, CLK1, COL5A2, COX8A, CUTC, CYC1, DISP3, DPH1, ERC1, ESAM, EXOC4, EXT2, FAM111A, GABPB1, GART, GHRL, GHSR, GPT2, HBEGF, HGD, HOPX, HOXA10, HSPA13, HSPA4, IFNA21, KDM6B, LARP4B, LCAT, MAP4K5, MAPK6, MEN1, MKNK2, MLKL, MPEG1, MRPL51, MUC13, NCAPH, NME7, ODC1, OR2C1, P3H2, PAX8, PCLAF, PCSK6, PGK1, PHLDA2, PIGL, PRPS1, PSMC2, PTGFR, PTPA, PUS7, QKI, RBBP8, RPL37A, SCNN1B, SHOC2, SLC7A9, SOCS5, SORBS3, SPAG5, TAGLN2, TALDO1, TBX2, TCF4, TDG, TG, TM9SF3, TMEM187, TRAPPC2L, TYW3, UBXN2A, UNCX, USP6NL, YIPF1, YWHAZ, ZNF566, ZNF599, ZNF83, ZSCAN26

Column: ADVS-8-2101458-s006.xlsx-S_Table_8_1_TCGA-Unnamed_588
Caption: Supporting Table 8.1  Click here for additional data file
Genes (99): ABCB8, ABL1, ACADM, ACTN3, AHNAK2, AHSA1, ARPC2, ASB1, ATXN3, BABAM1, BMS1, C6orf120, CD19, CD44, CHAF1A, COL9A2, CSRNP2, CTNNBIP1, CYP27A1, CYTH3, DCLK1, DCLRE1B, DHRS1, DLGAP2, DYNC1I1, EIF5B, EMP2, ENDOD1, EPB41, EVI2A, FANCI, FNBP1, GIPC2, GNG13, GSTCD, GYG2, H2AC25, H4C9, HOXD13, ICAM1, IFNA4, KNSTRN, L3HYPDH, LAMP3, LPL, MAGOH, MAP3K14, MAST2, MBOAT2, MCL1, MEGF11, MMD, MRFAP1L1, MSN, MYO1A, NEDD4, OR3A1, P3H3, PDE4DIP, POLR2G, PPM1E, PRMT1, PSMC3, PSMD6, PTDSS1, PTN, PTPN21, QSOX1, RACGAP1, RARG, RASSF9, RBM43, RNASE2, RPP25L, RUVBL2, SACM1L, SKA1, SLC39A13, SNRPF, TBC1D31, TEF, TFB2M, TGIF1, TMEM14A, TMEM97, TP53INP1, TUBA4A, TUFT1, TXNIP, UBE2C, UBR1, UCN, UHRF1, URM1, WDR4, WTAP, XPA, ZCCHC14, ZNRF1

Column: ADVS-8-2101458-s006.xlsx-S_Table_8_1_TCGA-Unnamed_589
Caption: Supporting Table 8.1  Click here for additional data file
Genes (101): ABCB10, AFF3, APOBEC1, ARHGAP1, ARL6IP4, ATP1B2, ATP5MC1, AXL, BCLAF1, BMP2K, C5orf34, CCNF, CERKL, CHEK1, CHKA, CLDN9, CRLF3, CYP51A1, DAPK3, DCAKD, DDX5, DEPTOR, DHX33, DNAI1, DOCK9, DTWD1, ENTPD3, EPHA4, EREG, EXOSC2, F3, GDF15, GGA2, GPC5, HRNR, IDNK, IFIT5, IFNA5, KLHDC2, KLHL10, LGALS1, LGALSL, LOX, LYPD6, MOAP1, MOCS3, MRAP, MRPL32, NCAPH2, NCEH1, NDUFB3, NDUFS7, NEDD4L, NFKB1, NKAIN1, OR3A2, OXR1, PENK, PFKFB1, PGS1, PHLDB2, PLEKHG1, PMM2, POLD3, PRKCA, PRXL2B, PSMC4, PURB, RBBP8, RBM12, RFWD3, RHOBTB3, RILPL2, RNF182, ROPN1L, RPA1, SAP130, SCP2, SELENOW, SFR1, SGMS1, SGMS2, SGPL1, SLC60A1, SMO, SRD5A2, SRF, STYK1, TANK, TIA1, TK2, TLL1, TMEM97, TOM1L1, TPRG1L, TTPA, WASF3, YWHAZ, ZHX2, ZNF281, ZNF48

Column: ADVS-8-2101458-s006.xlsx-S_Table_8_1_TCGA-Unnamed_590
Caption: Supporting Table 8.1  Click here for additional data file
Genes (102): ABAT, ADGRA2, APCDD1, ARFGEF2, ARHGEF2, ARL15, ASF1A, ASPN, BMERB1, CABP7, CASK, CCNE1, CDCA3, CGAS, CMA1, CPNE7, CTSL, DDOST, EIF2B3, FCER1G, FLI1, FNDC4, FUT9, GCLM, GFM2, GLRX3, GPM6A, GPRC5B, GTF3C3, GUCY1A1, GXYLT2, HNRNPLL, HOMER2, HOXB7, HPCAL1, HPDL, HSPA6, IFIT5, IFNA6, ITGA2B, JUN, KHDRBS3, KIF11, KRT31, LCP2, LIMA1, LOXL1, LXN, MADCAM1, MAP3K5, MNX1, NDFIP2, NDUFS6, NFX1, NMNAT2, NONO, NUP205, ORC3, OXT, PAQR5, PAQR7, PF4, PFKFB2, PHF5A, PITPNM2, PMFBP1, PMP22, POPDC3, PPIC, PPP1R26, PSMA5, PSMC5, PTPN14, PTTG2, PWP1, RAB31, RAB38, RDH10, RDH13, RNF6, SERPINA6, SNAP23, SNRPD1, SOX6, SUGCT, SULT4A1, SYTL4, TMED4, TMEM229B, TSPAN6, TUBA1C, UBE2S, UBE2T, UBR7, USP40, VDR, VIM, VOPP1, YTHDC1, YWHAZ, ZER1, ZNF771

Column: ADVS-8-2101458-s006.xlsx-S_Table_8_1_TCGA-Unnamed_591
Caption: Supporting Table 8.1  Click here for additional data file
Genes (101): ABCC4, ACSL4, ACY1, ARHGEF17, ARRB1, B3GAT3, BCL10, CALY, CAMK4, CARHSP1, CCDC71, CDH7, CDK5, CENPK, CGRRF1, CLMN, CNOT11, COX14, CYB5R1, CYP3A5, DNASE1, DOLK, EFNA3, ELOVL3, ENPP2, ETF1, FAM111A, FAM120AOS, FAM131B, FGA, GABPB2, GNA13, GSTM3, HOXB6, HSPA13, IDS, IFNA7, IGFBP2, KIDINS220, KLK6, LAMP2, LMBR1L, LMO1, LOC728392, LOXL2, LRPAP1, MAPK4, MBTPS2, MPP4, MRPL47, NDUFAF7, NOX1, NR4A3, OR4F16, OXCT1, OXTR, P4HA2, PIK3CA, PIK3CG, PITPNM1, PITX1, PLCL2, POLD1, POMGNT2, PPP1CA, PPP2R2A, PRKAR1A, PRKX, PRPS1, PSMC6, PTK6, PTPN1, RAB31, RBBP4, SAMD9L, SKI, SLC51A, SPOP, SPRR1B, SRI, SRSF1, SRSF11, TACC2, TFAP4, TMPRSS3, TOP1MT, TRIL, TSHZ1, UHRF1, USPL1, VCL, WRAP73, XRCC4, ZIC1, ZMYND11, ZNF174, ZNF281, ZNF512, ZNF518A, ZNF668, ZSCAN21

Column: ADVS-8-2101458-s006.xlsx-S_Table_8_1_TCGA-Unnamed_592
Caption: Supporting Table 8.1  Click here for additional data file
Genes (99): ANAPC15, ANLN, AQR, ARID1A, ARMCX2, ARRDC2, BAZ1B, BBS7, CADM1, CCDC80, CCL27, CEBPA, CEBPB, CIAO2A, CLDN3, CSRP2, DEPDC1B, DPYSL3, EIF2S2, EIF3L, ERBB2, ESR2, F2RL1, FAM110C, FGF14, FNDC3B, GABARAPL2, GID8, GJA3, H2BC12, HELLS, HLA-B, HYAL1, IFNA8, IL33, ITSN1, KAT2A, KIF5B, KLF3, KLHL32, KLHL35, KRT36, LGALS8, LGALSL, LOXL3, LRRC8D, MAGED1, MCM4, MINK1, NAGS, NCEH1, NHLRC2, NIBAN1, NPB, NR4A3, P2RY1, PAFAH1B2, PCSK6, PHF7, PHLPP1, PIGG, PIK3CG, PKMYT1, PKP4, PLPP6, PNPO, POLE, POLR2I, PPA1, PSMD1, PSMF1, PTPRN2, RAB6A, RAP1A, RAP1GDS1, RPA2, SERPINB8, SLC12A4, SLC12A7, SLC2A13, SNU13, STXBP6, SUMO2, SYNGR4, TCF19, TF, TGFB1I1, THBS2, TIPARP, TLE4, TMEM97, TRIOBP, TXNL4A, UBE2D3, WDR83OS, WNT2, ZDHHC6, ZNF184, ZNF367

Column: ADVS-8-2101458-s006.xlsx-S_Table_8_1_TCGA-Unnamed_593
Caption: Supporting Table 8.1  Click here for additional data file
Genes (98): ADGB, ALAS1, ANKRA2, ANXA7, AP1S1, ASAP1, ATG2B, BCL2L13, C16orf78, CA11, CAMP, CD79B, CENPE, CENPV, COL4A1, CPNE8, CSRP2, DUOXA1, EGR4, EIF3J, ELMO3, ELSPBP1, EOGT, EPS15L1, ERCC4, EXOSC4, GGT5, GRHL1, GSTT1, HDC, HMGA2, HNRNPU, IFNB1, IFT25, IRX4, ITGA2, KLHL22, L2HGDH, LBX1, LOXL4, MAD2L1, MCM6, NBL1, NDST1, NMRK1, NPM1, NXT1, P2RY2, PBX1, PDCD6, PDIA5, PDLIM5, PER3, PIK3R1, PRR3, PSMA5, PSMD2, PSMF1, QTRT2, RAB5B, RAD21, REV3L, RFC3, RFK, RNF13, RTF1, RTN1, SCAND1, SLC35A2, SLC4A7, SOWAHC, SOX4, SP3, SRI, SSR3, STK3, SUSD6, TAF4, TEDC2, TIPARP, TK1, TMED5, TMEM132B, TMEM160, TMEM181, TMEM222, TOP2A, TRIAP1, UBE2H, UTP18, VPS41, VWA3B, ZBTB1, ZC3HC1, ZFHX4, ZNF600, ZSWIM6, ZXDB

Column: ADVS-8-2101458-s006.xlsx-S_Table_8_1_TCGA-Unnamed_594
Caption: Supporting Table 8.1  Click here for additional data file
Genes (101): ADCK1, AGTR2, AP1B1, AP4M1, APOBEC3B, APP, AZU1, BCL11B, BCL6, CALCA, CANX, CBL, CCT6A, CD83, CDNF, CIRBP, CNOT7, CNOT8, COL4A2, COL5A1, COMMD3, COX11, CPE, CPSF4L, CTSD, DDX18, DLX1, EEPD1, ERMARD, ETS2, FBLN1, FBXL20, FUBP1, GCNT2, GPC4, H2BC21, HBEGF, HNRNPK, HOMER3, IFNE, IGSF8, ING3, INPP5F, KCNT1, KHDRBS1, L1CAM, LARS1, LCMT2, LMO4, LPA, MACROH2A2, MAP7, MICAL3, MRPL15, MT1M, NEK1, NETO2, NHERF1, NKD1, NR4A1, NRG1, OASL, OSBPL3, P2RY4, PCDH9, PCNX2, PGAP2, PHTF2, PIK3R2, PKM, POLR2E, POLR3K, PRKAR1B, PROCR, PRPF40A, PSMD3, PSMG3, PTX3, RAC2, RBPJL, RTN3, RXYLT1, SERTAD1, SHMT1, SLC17A5, SLC26A3, SPCS1, SRSF6, ST3GAL2, SUV39H1, THNSL2, TMC4, TMEM158, TMEM184B, TMOD3, TNC, TNFRSF8, TRA2A, U2SURP, WDR48, XRCC5

Column: ADVS-8-2101458-s006.xlsx-S_Table_8_1_TCGA-Unnamed_595
Caption: Supporting Table 8.1  Click here for additional data file
Genes (98): AARS1, ACAD8, ACYP2, AHNAK2, AOC2, ARMCX2, ARNT, CD48, CEBPG, CFB, CIRBP, CLDN11, CTSF, DNAAF2, DNAJA1, DOCK7, DUSP18, ECI1, EME2, FAR2, FUBP1, FUCA1, GAP43, GNG10, GRN, HAUS3, HMCES, HNRNPK, HSF4, IFNG, IFNGR1, IGBP1, IL17RC, INIP, ISCA2, KCNQ1, KMT5A, KRTAP19-5, LPAR3, MAP2, MAP3K7CL, MASP1, MCM4, MLLT3, MLXIP, MPHOSPH9, MYO1B, NDUFA1, NLN, NOG, NPL, NUP85, OVOL1, P2RY6, PARD3, PARP9, PBX2, PEG10, PFN2, PLCB2, POU4F1, PPT2, PSMD4, RHOB, RPL27, RPS3A, RRS1, SACK1F, SCOC, SEC24D, SHTN1, SLA2, SLC7A2, SMAP2, SMARCB1, SNCB, SORL1, SPATA6, SRSF2, ST6GALNAC4, STAMBPL1, STK3, SYNE1, TBX3, TFDP1, TGFB1I1, TMEM123, TMEM179, TPI1, TRIM22, UBE2G1, UNK, UQCRC1, USP18, USPL1, VARS1, ZNF232, ZNRD2

Column: ADVS-8-2101458-s006.xlsx-S_Table_8_1_TCGA-Unnamed_596
Caption: Supporting Table 8.1  Click here for additional data file
Genes (98): ACOT13, AGPAT5, AKR1B15, ALG14, ANAPC10, ATP5F1E, ATP5PB, ATP6V0B, BARHL2, C3orf52, CALU, CCNF, CDC27, CDK4, CDKL3, CDKN3, CKLF, CYTH2, DEPDC7, DNAJA4, DPY19L1, DRC7, ENO2, EPB41, EPS15, EPSTI1, F7, FANCC, FANCI, FBXO3, GAGE2A, GFI1, GSC2, HDAC2, HDDC2, HEXD, HNRNPF, HP1BP3, HSPA2, IFNK, IPO5, ISG15, KCNJ6, KDM5B, LDLRAP1, M6PR, MAGEA3, MAP4, MAPK8, MASP2, MIS18A, MSX1, MYLIP, MYNN, NFIX, NME1, NPAP1, NPTX2, P2RY11, PARP10, PBK, PDCD5, PFKP, PGRMC2, PIP, PLCB3, POLR2I, PPT2, PSMD5, PYCR1, RAB25, RP2, SCUBE1, SERPINB4, SET, SIPA1L1, SLC25A13, SNAI2, SORL1, SPMIP10, SPON2, SSTR1, STX3, TCP1, TIMELESS, TMEM185A, TMEM245, TRAPPC8, TRIB1, TRIML2, TRIO, TRIQK, TUSC3, ULK1, VAMP2, ZNF215, ZNF410, ZNF444

Column: ADVS-8-2101458-s006.xlsx-S_Table_8_1_TCGA-Unnamed_597
Caption: Supporting Table 8.1  Click here for additional data file
Genes (98): ABHD1, ALG9, ALKBH2, AMELX, ANKRD49, AP1M1, APMAP, ARID1B, ASH2L, BARHL2, BCAR1, BPNT1, BRI3BP, CBX5, CEP295, CMTM3, CNNM1, COL17A1, CX3CR1, CYRIB, DDX3X, DSG2, DUOXA1, ECHS1, EHMT1, EME2, ETV5, FADS2, FERMT2, FMNL2, GAL, GJB2, GTPBP4, HAUS3, HEXA, HMMR, HORMAD1, ID3, IFNW1, JUP, KCNK2, KDM8, KMT2E, LPL, MEP1A, MFAP1, MGAT4B, MRPL39, MRPS25, MTIF2, MYBPC3, MYH2, NAGPA, NME1, NOP16, NUP107, OLIG1, OR5P2, OR8U8, OSBPL2, PAIP2, PDZK1IP1, PGAP2, PHLDB3, PLCB4, PML, PNPT1, PPOX, PSMC3IP, PTMA, PTPN14, PTTG1IP, QSER1, RAB18, RBPMS, RRP15, SEC16B, SFSWAP, SGCE, SLC25A10, SLC27A3, SLC4A1AP, SLC7A11, SNRPN, SSC4D, TBL3, TMEM50A, TPK1, TPST2, TRMU, TSPOAP1, TUG1, TXNIP, VBP1, XPO7, YJU2, YPEL1, ZNF212

Column: ADVS-8-2101458-s006.xlsx-S_Table_8_1_TCGA-Unnamed_598
Caption: Supporting Table 8.1  Click here for additional data file
Genes (97): ABHD10, AGXT, AK3, ANTXR2, ANXA4, ARHGAP4, ATP5PD, BUB3, CAMK2N2, CCDC47, CD24, CENPA, COPA, DDX10, DLGAP2, DOK7, DSC2, EGFL8, ERGIC1, FAM76B, FBXL20, FBXO9, FHL2, FZD8, GAPDH, GATA2, GATC, GCNT1, GLRX3, GPAA1, HMGB3, HOXD1, HSF4, ICMT, IGF1, IGFBP7, IL10RA, IL9, JMJD7-PLA2G4B, KCNK13, KIF5B, KRT20, LARP1, LGMN, LINGO3, LRRC31, LSR, MED24, MEP1B, MFSD6L, MOB1A, MTF2, NAA38, NT5C, NUP98, NXT1, OCA2, OR8U9, ORMDL2, P4HA1, PDCD7, PDE8A, PIGC, PISD, PITPNM1, POLRMT, PPP1R7, PSMC2, PSMD7, PVR, RAB1A, RAPGEF4, RFC4, RNF126, RNF31, S1PR5, SECISBP2L, SELENOP, SERPINF1, SLC15A2, SLC31A1, SLCO5A1, SOCS6, SP9, TLCD1, TMEM186, TMPRSS2, TMTC2, TONSL, TUBE1, TUSC2, UBE2D3, USP24, VPS35L, ZNF319, ZNF419, ZNF436

Column: ADVS-8-2101458-s006.xlsx-S_Table_8_1_TCGA-Unnamed_599
Caption: Supporting Table 8.1  Click here for additional data file
Genes (95): ABCF1, ABCG1, ACYP1, ADRB3, ANP32B, ANPEP, AQP6, ARMH4, ARPC3, ATR, BCAT1, BLK, BRINP3, C16orf54, CCNB2, CCNC, CD86, CDH11, CEP19, CHMP5, CSTF3, DCDC2B, DGKE, DTL, EBP, ECM2, ENPP4, ENTREP1, EPRS1, ERI1, ERMARD, GHR, GHSR, GJA1, GSX1, GTPBP4, H4C5, HAS3, HDDC3, HIF3A, HSPA1L, IER3, IGBP1, IGF1R, IGF2, ING2, KIAA0319L, LY96, MAP2K6, MASP1, MMP1, MRPS25, MXD4, NUSAP1, OPN1SW, OR9G9, ORC1, OSBP, PACRGL, PGF, PJA1, PKP2, PLXNB1, PNLIPRP2, PSMD8, RAD54B, RALA, RND1, RPS4X, S100A5, SAAL1, SASS6, SEC63, SEMA7A, SERINC1, SHMT2, SHTN1, SLC35F6, SNRPA1, SRSF2, SRSF7, STXBP1, THBD, TMEM107, TMEM216, TMEM80, TMOD1, TRIP13, TTK, UGT8, USP10, USP6NL, VPS39, VSX2, WEE1

Column: ADVS-8-2101458-s006.xlsx-S_Table_8_1_TCGA-Unnamed_600
Caption: Supporting Table 8.1  Click here for additional data file
Genes (91): AAGAB, ACOT2, AMPD2, ANLN, AP4B1, ARFGAP2, ARHGAP19, ARHGEF4, ARMC8, BAZ2A, BCHE, C1orf52, CACNA1E, CCPG1, CCRL2, CDCA8, CHD9, CHEK2, CISH, COA5, CP, CRIM1, CTNND1, CTSD, CYTH1, DUSP14, DVL1, ERICH5, ERP44, FAM43B, FBXO7, GATA2, GEMIN4, GGA2, HMGA2, IFT80, IHH, IL34, IRGM, KCNK5, KRTAP5-9, LMNB1, MAOB, MBNL1, MMD2, MMP10, NFKBIZ, NMNAT2, NPY2R, NTF3, NUP58, P2RY8, PACRGL, PALD1, PALM, PGAP1, PGAP6, PIGC, PKMYT1, PLA2G2A, PLCG2, PLEKHG3, PMCH, PPIB, PPP1R18, PRR16, PSG4, PSIP1, PSMD9, PSTPIP1, RAF1, RGS11, RHOA, RNASEH2A, RNGTT, SCGB2A1, SCOC, SDF2L1, SLC16A5, SLC7A5, SMC1A, TAP1, THBS4, THRA, TSPAN2, TTLL6, TUBD1, UCHL3, UMPS, YIPF4, ZIK1

Column: ADVS-8-2101458-s006.xlsx-S_Table_8_1_TCGA-Unnamed_601
Caption: Supporting Table 8.1  Click here for additional data file
Genes (90): ACTL6A, ADM, ANKRD11, ARF4, ARHGEF3, ATE1, B2M, BCAN, CD44, CDK13, CDK14, CFD, CGA, CHD3, COPS2, COX5A, CPA3, CPB1, CSRNP1, CTRB1, CYP11A1, DEF8, DLG5, DNAAF2, DNMT1, EFNA5, EIF2AK3, ELAPOR1, EPS8, ERGIC3, ESRRA, FAM217B, FH, GET3, GNAQ, GUCY1A1, GZMB, H1-4, HCCS, HSPA1B, HVCN1, IL10, IL1RAP, KCNJ8, KCNT1, KIAA1586, KIF15, KIF20B, KIFC1, LAGE3, MBD3, MLLT1, MMP11, MOB3C, MYH9, MYO1E, NELL2, NFIL3, NR2C1, NUCLEOLIN, NUP98, ONECUT3, OTOP1, OTUD7B, PCBD1, PIEZO2, PNOC, POLR2B, PPM1B, PTPRO, RIN3, RPS13, RSPO3, SFRP2, SGCE, SLC25A13, SLC66A2, SLC7A11, SLF1, SMARCE1, SMURF1, SNAI3, TGFB1I1, TTBK2, USP30, VPS39, VRK2, WDR35, ZFP36, ZSCAN29

Column: ADVS-8-2101458-s006.xlsx-S_Table_8_1_TCGA-Unnamed_602
Caption: Supporting Table 8.1  Click here for additional data file
Genes (97): AP3S1, ATAD2, CARD9, CASP2, CBX3, CBX7, CCR1, CDK13, CDK5R2, CEP112, CEP192, CHMP1B, CHST12, CLEC3A, COL13A1, DDHD2, DHH, DKC1, DLG1, DUT, EMILIN2, ERO1A, FADS2, FAM47B, FGF5, FRS2, GAA, GABRP, GJB3, GLA, GNG12, GSX2, H2BC3, HAS2, HK2, HNRNPLL, HSPB6, IBA57, IL11, IL27RA, INSIG1, INVS, ITGB6, KIF14, KSR1, LAT, LIN28B, MANBA, MAP3K5, MMP12, MRFAP1L1, MRPL34, MSR1, MTREX, NANP, NUDT1, NUP153, P2RY13, PARP1, PCSK5, PCTP, PIM2, PLPP2, PMPCB, POLD4, PPARG, PRDX4, PROSER2, PSMD10, PSPH, RABEP1, RFLNB, RNF103, ROBO4, SAFB2, SDC2, SIDT2, SLC25A24, SPAG5, SPDL1, TACC1, TDRD1, TJP3, TMED10, TMEM81, TNFAIP8, TPST2, TRIM25, TRIP13, TSPAN3, UBE2D3, VEGFC, VPS8, ZBTB16, ZFYVE28, ZNF148, ZNF473
